Paper: PMC8551698
Gene lists read by software from the paper's tables and supplementary files (Rummagene). Names were converted to human gene symbols, whatever the organism studied; row order is not kept.

Column: mmc1.xlsx-LP_CD103_vs_CD103--Differentially_expressed_genes_comparing_lamina_propria_CD103_and_CD103-_CD8_CD69_T-cells_sorted_on_p-adjusted_value
Caption: Supplementary Table
Genes (60): ITGA1 HSPD1 S1PR5 KLRC2 MARCKSL1 SLC4A10 BRD2 H2AX DYNLL1 SLC30A1 H2AZ1 CCR9 FOXJ1 THBS1 MT2A GPR34 KLF2 TUBB4B MFSD2A KCTD9 CDKN1C RARA MAP3K8 EGR1 DUSP1 EOMES TAGAP ID2 RHOQ UBE2S GZMK LDLRAD4 SYTL3 MT1X FOS PDE4A LPAR2 ATF4 RASA3 PNP TMCC3 FOSB UBB ENC1 CD96 FASLG JUN PPP1R15A IFFO2 SMCHD1 CLEC2B GADD45A NOP56 CD160 GPR55 KLRG1 ITGB2 C11orf96 C16orf54 SAP18

Column: mmc1.xlsx-LP_CD103_vs_CD103--Unnamed_1
Caption: Supplementary Table
Genes (61): THBS1 PDE4A C16orf54 CD160 EGR1 ATF4 MARCKSL1 MAP3K8 FOSB HSPD1 DYNLL1 FASLG CDKN1C MT2A KLRC2 KLRG1 KCTD9 FOS S1PR5 MFSD2A SAP18 KLF2 PNP CCR9 SLC4A10 ITGB2 MT1X GADD45A TMCC3 DUSP1 H2AZ1 BRD2 CD96 TNF PPP1R15A GPR34 FOXJ1 ENC1 LPAR2 RARA LDLRAD4 NOP56 TAGAP H2AX SLC30A1 TUBB4B SMCHD1 EOMES RASA3 SYTL3 JUN CLEC2B UBB UBE2S ITGA1 IFFO2 ID2 RHOQ C11orf96 GPR55 GZMK

Column: mmc1.xlsx-CD103_epithelium_vs_LP-Differentially_expressed_genes_comparing_epithelial_and_lamina_propria_CD103_CD8_CD69_T-cells_sorted_on_p-adjusted_value
Caption: Supplementary Table
Genes (622): NIF3L1 LDLRAD4 SELENOH NUDT1 HSPA13 CALM2 GTPBP1 DOK2 RPS17 DPP3 GNRH1 LDLR FAM107B P2RY10 S100A6 RCAN3 ATP5MC3 BLVRB TMEM101 BTG3 TNFRSF1A LEMD2 GSTP1 CDKN1A VIM BEST1 ESYT1 SATB1 CACYBP UBE2D3 HSPA9 UQCR11 EPHA1 SMARCB1 FAM177A1 NINJ1 SERPINA1 MIF4GD EIF3H POLR2A CDKN1B APEH UBASH3A ARHGEF7 SF3A1 RFC4 CYTH1 TUBG2 LITAF CD4 GUCA2A VIPR1 MRPS34 BTG1 CWC25 PPP1R35 PPP2CA MCL1 MRNIP SDCBP FHOD1 SH3BP1 FAM89B CDC5L HSP90B1 PMEPA1 POLR1H PABPC3 MYCBP CLEC2B RELB HSP90AA1 CHD1 INSIG1 TRIB3 HSPA1A MAPKAPK3 TESPA1 PRAG1 REL PDE4B PTGER4 MAPK7 TGFBR1 FKBP4 PTK2B EZR SAT1 C17orf107 CD63 MLLT3 HBB RNF167 ASB2 MT1F DDX21 ZC3H12D SH3BGRL3 ZNF665 HECTD1 DENND2D GPN1 SERPINB9 PHF12 TLE2 SORL1 CKLF SASH3 ARIH1 AGER MACROH2A2 EIF4A3 ARMC6 DDIT4 APOA1 KIR3DL1 TIPARP RPS6KA1 B4GALT1 NAA50 GNG2 MAPK1IP1L YME1L1 KIR2DS4 ADA JUND YPEL5 CYCS CDR2 UBAP1 THAP8 SYNE2 PHLDA1 PEX11B S1PR4 CYTIP EIF1AX RBM17 SMAP2 SEPTIN1 RCOR1 SMCHD1 RNF149 LAMTOR4 BST2 LAT CORO1B POTEE SUSD3 HBA1 RHBDD2 PSTPIP1 IL4R MTHFD2 LEPROTL1 MXD1 RBM12 GATD3 ACTG1 ING3 CTRL ANAPC11 SELL IL21R BRD1 SDHAF1 OLFM2 RGPD1 SERP1 NFKB2 NAXE FABP1 CHMP2A CLEC2D GPBP1 DUSP2 PER1 CD247 TRAPPC1 MYADM BCLAF1 RORA CHI3L2 ZNF691 TMSB10 SLC35B2 CYSTM1 IFI27L2 GIMAP1-GIMAP5 CCR9 SC5D MYC FLOT1 IRAG2 SIRPG NCBP2AS2 EIF1 NCF1 ADGRE5 WIPF2 IL16 VAMP8 ATG2A PGLS CHPF2 H3-5 SAMSN1 SCAF11 HERC1 WAC BICDL1 TMIGD2 SLC38A1 RSL24D1 NKG7 MAPKAPK2 RANBP2 SIK3 RABAC1 GIMAP4 UBL4A RGS14 REG4 TNFRSF14 ZC3H7A JMY DEGS2 MYPOP JOSD1 HCST PPP1R18 RAPGEF2 CENPB PRKAR2A LEF1 PGLYRP2 CHN1 NFKB1 PHF23 CAPG WDR1 TUBB2A TXNIP TMEM9 GLIPR1 ABHD17A GRK2 KCTD20 DNAJB9 PPT1 NAMPT RHOC TMCC3 MECP2 TUBB4B SERINC3 TARS1 HSPA5 VPS37B UBE2B FERMT3 LRRFIP1 RNF187 FTH1 RAB8B UBE2O GABARAPL1 MEA1 CLK2 IDS CD55 DHX36 PRDM1 DUSP7 CHTF8 DNAJB6 CYLD LMNA ZEB2 CXCL16 PDE3B XCL2 TNFRSF1B METRNL IL23A NR4A2 FABP6 PNRC1 PTPRCAP GZMA SELENOK CCNI SMIM24 SRM NECTIN3 WSB1 BCL2L1 SPSB2 DAXX GZMM PPP1CA DDX24 ELL2 POTEI IFITM1 BCL3 DUSP4 ZNF174 KRR1 PDE7A NR3C1 BCAS2 SELPLG EVI2A ATP1B3 PVRIG EML4 CNTD1 PRNP TENT4B RAD9A ST6GALNAC2 RHOF THAP3 DUSP23 TERF2IP SRGN YWHAE CD44 IRF2BP2 AKAP13 CD244 MSRB1 CD28 C11orf98 HBP1 UBE2A PPIL4 EPAS1 PMAIP1 BBX ZFP36 FAM222A ZBTB10 COX8A PTPN6 CD27 RUNX3 PDE4D KDM6B BHLHE40 PTGES3 FLT3LG PHB1 MXI1 PRDM2 PIM3 PSD4 HSPA6 GFPT2 CCNT1 ZBTB35 FYN CKLF-CMTM1 NDEL1 PTP4A1 ARID5A CUTC PNISR CTDSP1 TGIF2 P2RY11 PBX4 PUDP PCID2 HSPE1 PLEKHF1 NDUFB3 TAF1D ZC3HAV1 SLC2A14 CSNK1D CXCR3 TADA3 TANK NUS1 ATP2A3 SKI ABTB2 UQCR10 GIMAP6 IL7R HERPUD1 SQSTM1 IFITM3 PTPRC RGCC DNAJB1 PIK3R1 DUSP1 KIR2DL4 DBNL YWHAZ CYFIP2 ARPC5L TRIM28 IRS2 TMEM141 PSMB8 PFN1 LARP1 ISCA1 LCK FCRL6 TRIM8 ARID5B TNFAIP3 DUSP5 SLC7A5 CYTH4 CFL1 RAB9A GPR183 IL32 ARID4B NFKBIA MEPCE BCL2A1 SERINC1 IFITM2 CYBA ICOS PABPC1 ZFAND5 UAP1 H3-3B SYAP1 DDX3X SSBP4 ITGB2 ZBTB43 ARL4C CEMIP2 ANPEP CCL20 ATF7IP IMP3 PDE4A SNX9 CD3D DCTPP1 SLC2A3 GOLGB1 ATP2B1 NFKBIZ POLR3K LPAR2 YTHDC1 CREBBP XCL1 GAPDH PFKFB3 PPP1R16B ZC3H12A MZF1 DNAJA1 GNPDA1 EVL SLC41A1 CNOT6L RPS4Y1 TRAF4 AUTS2 ABI3 ARPC1B KPNA2 COG5 BIK GSPT1 S100A4 CD52 BACH1 APEX2 NOP58 IRF4 NUP98 TSC22D4 MRPL58 UFSP2 MXD3 RALGAPA1 NUDT16 CISH DNAJA4 ANKRD28 PRELID1 BAG3 ZSWIM6 UBC PAPOLA CSRNP1 BANF1 POTEF KGD4 RSRC2 HECA SLC38A2 CSK ZNF574 DENND4A TAF10 NDUFA8 CHD2 NFATC1 PLEKHA2 RPA2 AP2S1 ZBTB21 FBXO34 BAZ1A OGA DHCR24 PPP1R15B RNF19A ERN1 PDCL3 JMJD1C HSPH1 ALG13 GNA13 RGS19 CDK17 IL2RA GPAA1 ELOB PAF1 THBS1 SFPQ HSPD1 CALHM2 PARD6G METTL13 BIRC3 DUSP8 SLC5A3 SLC27A3 ALDOB CXCR4 ATP13A1 G3BP2 CBLB CREM CREBRF OXLD1 MIA3 LAMTOR1 SIT1 NR4A3 WIPF1 PRF1 RGS3 HSP90AB1 ANXA1 CHORDC1 ZMYM4 POLR3E STAT3 PRDX5 GIMAP7 FXR1 TBC1D10C SLAMF8 XBP1 DNAJB2 SH2D2A STAT4 FOSL2 CDC14A DUSP16 SYTL3 FARSA NDRG1 PATZ1 BRAF SIPA1L1 ETF1 PPP1CB USP36 PRRC2C FOXO1 ANAPC7 ARPC4 TRAF3IP3 KMT2E PPP5C NDUFS6 ZFP36L2 ACTB NME1 EXO5 WDR77 STIP1 PNPLA8 FKBP1A RASAL3 GIMAP8 MRPL1 CORO1A SARAF WRNIP1 RAB33A TRAF1 OTULIN OFD1 ZNF410 ADAM28 NDUFC1 ARL5B OSGEPL1 LIME1 SH2D3C IKBKE

Column: mmc1.xlsx-CD103_epithelium_vs_LP-Unnamed_1
Caption: Supplementary Table
Genes (634): RNF19A DUSP23 PPP1R18 TUBB4B CSNK1D MRNIP OTULIN ARIH1 NDUFB3 SELENOH APOA1 ZBTB35 NR3C1 RCAN3 RUNX3 RFC4 JOSD1 MECP2 MXI1 C11orf98 TRAF4 GNG2 ATP5MC3 P2RY10 SPSB2 CD28 IRF2BP2 FLOT1 GATD3 CHD1 HSPD1 TMEM101 RPA2 PTPRC GPR183 NFKBIZ SFPQ DBNL ADAM28 PDE7A NOP58 HSPA5 YME1L1 PRKAR2A ARPC5L LAMTOR4 HECA LTB SERINC3 DUSP8 PDE4A TMSB10 ING3 TMEM141 ETF1 NCBP2AS2 GPAA1 ARMC6 TGFBR1 PSMB8 NME1 HERC1 NCOR2 ATP2A3 RAB33A ATP1B3 KPNA2 DOK2 HBP1 ARHGEF7 MYC CAPG GABARAPL1 CYSTM1 TXNIP PHF12 S1PR4 NUDT16 LIME1 HBA1 DENND2D SIT1 CLEC2D UBE2B ARID4B CHPF2 NDUFA8 CSRNP1 EXO5 IDS CDC14A BCL3 HBB MIF4GD LAT JUND H2AC18 OSGEPL1 LARP1 UBAP1 BIK SF3A1 LEF1 IFI27L2 CHD2 SLC2A14 NUS1 CXCL16 FABP6 CACYBP CWC25 GOLGB1 RCOR1 SCAF11 ZNF691 DNAJB6 G3BP2 CNOT6L CD244 GSTP1 BBX CDKN1B ST6GALNAC2 FAM177A1 ATP13A1 PVRIG GIMAP6 ALDOB CTRL TNFRSF1A SRGN SERP1 KRR1 TAF1D TRAF1 FLT3LG PRNP HERPUD1 MYCBP SNX9 CENPB CLIC1 PTP4A1 NECTIN3 SLC7A5 GSPT1 SH3BGRL3 POLR3K FOXO1 ZFAND5 HSP90AB1 TESPA1 TNFRSF14 CSK STIP1 PDE3B SERPINB9 MZF1 ZC3HAV1 BLVRB B3GALT4 TAF10 METTL13 SEPTIN1 DUSP14 LAMTOR1 H2AC19 JMY REG4 SAT1 CYBA ATG2A UFSP2 CALM2 PAF1 SIRPG CYTH1 AUTS2 PPP2CA ZNF574 PNPLA8 UBE2O TRIM8 TADA3 WIPF2 TMCC3 GZMM MRPL1 LDLR CDK17 MTHFD2 CUTC HSPA9 ALG13 LPAR2 CYTIP CD27 TRAPPC1 P2RY11 H3-3B JMJD1C CYLD SRM BAG3 CKLF DDX21 DUSP16 DEGS2 CFL1 PRDM1 TLE2 CCR9 UBL4A LEPROTL1 FAM222A SMAP2 RPS17 PPP1R35 PTPRCAP UQCR10 DNAJB1 PRDM2 NFATC1 IRAG2 BEST1 ATF7IP SLC41A1 TARS1 SUSD3 MAPK7 SDCBP KIR3DL1 XCL2 DAXX PUDP CORO1B GNA13 OFD1 LITAF HSPE1 NFKBIA NBL1 CHI3L2 MT1F ZMYM4 ARID5A SKI BICDL1 BRD1 ANKRD28 SMARCB1 WDR77 EPAS1 PIK3R1 NFKB2 DUSP2 TIPARP RNF149 HSP90AA1 SLC27A3 BHLHE40 DNAJA4 RAB9A TMIGD2 THAP8 SLC38A2 SIPA1L1 IFITM2 NDEL1 ABTB2 SARAF GAPDH ELL2 DCTPP1 CD55 MEPCE WDR1 PIM3 CD52 RGCC CCL20 GUCA2A NDRG1 POLR2A SMIM24 PFKFB3 BAZ1A UBC NEU1 RAPGEF2 DHX36 PHF23 MAPKAPK2 OLFM2 ATP2B1 PDCL3 SYTL3 METRNL ARPC4 EPHA1 H3-5 GIMAP4 PNISR LEMD2 IL2RA DNAJA1 SERPINA1 DDX3X PRDX5 NR4A2 PCID2 IL21R FOSL2 SLC5A3 RASAL3 BST2 ISCA1 YTHDC1 EIF4A3 CTDSP1 AP2S1 XBP1 FBXO34 FERMT3 WRNIP1 ZC3H12D RPS4Y1 DDIT4 CISH RHBDD2 BTG3 SC5D KIR2DL4 PDE4D FHOD1 TRIB3 RALGAPA1 PRF1 SLC35B2 S100A6 CYFIP2 HCST ASB2 PBX4 UBE2D3 ARID5B MYADM BTG1 ZBTB21 RBM12 KCTD20 YWHAZ ABI3 BIRC3 RGS3 ITGB2 SYNE2 YWHAE SH2D2A PTGES3 CBLB ARL4C POTEI ANAPC7 ZBTB43 CDR2 KGD4 FXR1 C17orf107 CCNT1 ANAPC11 PPP1R16B ADGRE5 FKBP4 NCF1 SELPLG CALHM2 PPP1CA SELL VAMP8 SMCHD1 CHORDC1 DUSP5 NIF3L1 MCL1 PSD4 UBE2A FCRL6 ZNF174 INSIG1 CREBBP IL16 SQSTM1 BANF1 COX8A ZEB2 NINJ1 TENT4B IFITM3 AKAP13 OGA MXD1 FABP1 SORL1 THAP3 GPBP1 SASH3 ZC3H7A ZC3H12A POLR3E CDC5L TMEM9 PPP1R15B ZFP36L2 SERINC1 FTH1 MAPKAPK3 RSRC2 GIMAP1-GIMAP5 CDKN1A CNTD1 SELENOK RGS19 RSL24D1 BCL2L1 GNPDA1 BRAF PTK2B CLK2 LDLRAD4 CXCR4 HSPA1A VIPR1 MRPS34 PPT1 LSM2 ERN1 BACH1 USP36 SH2D3C ESYT1 ZSWIM6 PGLS CHN1 BCAS2 TANK PHB1 SDHAF1 NAA50 PSTPIP1 CD247 CREBRF TSC22D4 KIR2DS4 S100A4 ELOB SLC2A3 YPEL5 GRK2 SLC38A1 EIF1AX TRAF3IP3 PPIL4 VPS37B SATB1 NKG7 PRELID1 ARPC1B NAXE FAM89B SSBP4 PNRC1 IFITM1 HSPA13 PPP5C DHCR24 PARD6G SLAMF8 EIF3H MIA3 GZMA RGS14 ZNF410 NR4A3 MYPOP RNF167 BCL2A1 CORO1A ANPEP HSP90B1 ANXA1 COG5 RHOF DNAJB2 FYN NDUFC1 SYAP1 POTEF CCNI RORA RABAC1 PABPC1 PTGER4 RGPD1 PABPC3 UQCR11 STAT3 MSRB1 CHTF8 PEX11B MLLT3 ABHD17A EVI2A TGIF2 APEH CEMIP2 GNRH1 IL23A PMAIP1 DDX24 PRRC2C GFPT2 EVL RAD9A ZNF665 KMT2E CISD3 TBC1D10C IL4R THBS1 EIF1 ACTB IRS2 CLEC2B EML4 SAMSN1 WSB1 ARL5B NDUFS6 HSPH1 GIMAP8 POTEE RNF187 PGLYRP2 PAPOLA KDM6B XCL1 FKBP1A TRIM28 GIMAP7 CXCR3 TERF2IP BCLAF1 NFKB1 EZR GPN1 ZFP36 DUSP7 PFN1 DNAJB9 RELB APEX2 OXLD1 PPP1CB MACROH2A2 VIM CD44 MRPL58 SH3BP1 HECTD1 REL CYTH4 PDE4B B4GALT1 WIPF1 CHMP2A TUBB CD3D RHOC WAC PLEKHF1 MAPK1IP1L GTPBP1 PATZ1 DUSP4 RPS6KA1 PLEKHA2 SIK3 TNFAIP3 GLIPR1 MEA1 PMEPA1 TUBG2 IL7R ZBTB10 PER1 FARSA ACTG1 NAMPT RANBP2 HSPA6 IMP3 CREM ADA LRRFIP1 PTPN6 TUBB2A CD4 LMNA AGER IL32 CYCS IKBKE NUP98 LCK CD63 RBM17 POLR1H TNFRSF1B FAM107B PHLDA1 NUDT1 IRF4 PRAG1 DUSP1 STAT4 DPP3 RAB8B ICOS CKLF-CMTM1 MXD3 UBASH3A DENND4A UAP1

Column: mmc1.xlsx-Unique_genes_CD103_status-Unnamed_2
Caption: Supplementary Table
Genes (145): HDGF ATP5F1D FKBP8 RANBP10 COX4I1 ARHGAP9 KRTCAP2 FBXW4 AIP SLC25A22 ALDOA TUFM UBA7 MAP4K1 CCL4 ITCH POP7 ZNF593 CLSTN1 IPO4 CEP41 GPM6A RPS5 MRPS2 SHISA5 TRAFD1 MAL ECE1 RER1 ITGB7 METTL26 PNKD TTC38 F8A3 ADCY7 UBL5 ALDOC HDAC1 IL2RG HDAC7 ARHGAP45 CLSTN3 AGTRAP PAFAH1B3 IER2 ZYX NCR3 ZNF48 DXO LIMD2 TELO2 SIGIRR ERG28 CD37 THEM6 RPL27A CXXC1 RNF181 NDUFA1 ATP6V0E2 PTPN7 NHERF1 PLCG1 GMPPA MIF SLC52A2 CPNE1 RPL18A BBLN LSM4 ZNF428 STMN3 UBA1 HECTD3 ARHGAP30 DEXI WIPF3 CDKN2D EMP3 PARD6A MEIS1 HGH1 CSRP1 CAPNS1 SLC35A4 TMEM219 MYL6 LAGE3 REEP5 INSR TPI1 GRK6 GSE1 ATP5MC2 TSEN34 SLC44A2 DST PSMD13 CALD1 MAP7D1 TRAPPC3 ANXA2R CLPTM1 SLC4A2 EEIG1 GIMAP5 PLAG1 TMEM238 ANXA6 CCDC85B PGAP6 PAXX SRF ESS2 IDH2 RALGDS FHIT FLII NEDD8 KLF2 RPS15 SHMT2 GSDMD VKORC1 DAD1 SLC25A1 SLC2A4RG SDF2L1 PSMB10 C8orf82 DGAT1 ATRAID MYD88 CITED2 ATP5MF SLC25A11 MAD2L2 COA3 SCAMP3 ELOF1 KLF13 MPND FGFBP2 DHX33 NBEAL2

Column: mmc1.xlsx-Unique_genes_CD103_status-Unnamed_4
Caption: Supplementary Table
Genes (31): UBE2S IFNG EIF4H MAP1A RELT CRY1 UBE2H TOB2 HSPA1B MYLIP ARF1 ANKRD37 EMD TUBB3 TPPP RNF168 TSPYL2 HSPE1-MOB4 PITHD1 CCNH ELOVL5 ITGA4 CIMIP2A ATP6V0C TICAM1 IFRD1 NFKBIB ZNF165 NECTIN1 RBM38 NFKBIE

Column: mmc1.xlsx-Unique_genes_CD103_status-Unnamed_6
Caption: Supplementary Table
Genes (84): FSIP2 CEACAM1 TTYH1 CAPN2 LIX1 RICTOR ARL16 UBR5 ZC3H11A TSPYL1 GPR65 TC2N FBXO33 DTD2 RAB29 SYTL2 RPL7L1 DNAJB14 KIAA1328 SCN2B ZNF101 DDHD1 PPFIA1 REST LPIN1 PSMD7 MOCS3 DGKE PPP1R2 GK5 CCDC117 PLEKHM1 PAIP2 FBXW7 DFFA QKI MLXIPL ZNF207 AZU1 BATF GPRIN3 KAT6B SPTY2D1 RAB21 SH3KBP1 SNX6 RIF1 PDCD6IP WHAMM HNRNPU CEBPZ QRSL1 CCT6A GPR171 MBD2 KLRK1 ABCF1 EXOC5 CAST CHD9 MOB1A SNTB2 TOR1AIP2 MTF2 RFT1 ARID1B ZNF844 ATXN2 PAG1 DYNC1I2 RBM25 FAM133B STX8 WDR19 AKIRIN1 PPP4R2 LGALS3 SHPRH TMEM231 CRK EPS15 CYP20A1 MYO5A LRIG2
